Paper: PMC8063882
Gene lists read by software from the paper's tables and supplementary files (Rummagene). Names were converted to human gene symbols, whatever the organism studied; row order is not kept.

Column: peerj-09-11272-s012.xlsx-string_PPI_funrich_interactions-node1
Caption: PPI networkThe raw data of the PPI network, including up-regulated genes and down-regulated genes, and considers that the confidence level ≥ 0.4 is significant for PPI  Click here for additional data file
Genes (573): UPP2, TLR2, RGS1, CLDN10, FANCI, GMFG, PLXND1, GBP5, EGF, SLC13A2, CD86, SCD, GPC3, MTHFD2, CP, HPGD, TPD52L1, SPAG4, NR1I3, HYKK, ABCA1, GGT6, C7, MCOLN3, FBP1, PLXNB1, FGF1, EPHX2, TNFAIP3, UMOD, KCNK3, CNTN3, KCNJ1, PFKFB2, THRB, MAL2, KIF13B, SLC9A3, TBXAS1, MYH10, BICDL1, PPP1R3C, PLPP4, FXYD4, FMO4, ANXA9, CLEC2B, CLDN16, ESM1, CR2, LMO3, MYO3B, GIT2, NEDD4L, LYZ, LAMA4, KLHL6, C1QA, ADGRF1, LLGL2, SLC4A1, MUC15, SPTBN2, ITGB2, ACSM3, CLSTN2, PRDM16, KLHL3, ANK3, PROC, PLG, PMEPA1, PFKFB4, ADM, ICAM1, PFKP, DPP6, ABCG1, SACK1B, LIX1, NR3C2, CD37, SCARB1, CASR, ADH1B, WLS, MARVELD2, ACSF2, KCTD1, WDR72, PRR15L, PLCXD3, PARVG, PTPRO, FGFR2, NTN4, GRHL2, CAV1, ATP1A1, KIF2A, DOCK10, SLC26A7, PDE1A, CD36, BHLHE41, LDHD, QRFPR, SORT1, GBP2, CHST15, MUC1, CDCA7L, FHIT, PARM1, FBLN5, NMI, EGLN3, RAPGEF3, MKI67, CSF1R, ATAD2, SLC4A9, PAPPA, EPCAM, RNASET2, FCER1G, CD2, PAG1, SLC16A5, MYO7B, ABCC3, PTH1R, FERMT3, ELF5, VSIG4, DDC, HOXD8, TGFBI, SLC22A13, SLC22A6, ANLN, MYO1F, TRIM2, C1orf116, TMEM207, NAPSA, CHL1, PTHLH, TSPAN33, SLC12A1, BDH1, TSPAN8, NOL3, ASPDH, DCDC2, ALDOC, SLC6A3, FMO5, ATP6V1G3, SLC22A8, KLK1, VCAN, NOS1, DDIT4, RPS6KA6, ESRRG, DIPK2A, TIMP1, EVI2B, SLC1A4, PLEK, CLEC2D, AHNAK2, ENPP3, ENPP1, ALDH4A1, DOCK2, PLAT, PRELID2, VNN2, SLC30A2, PCP4, TRPM3, CTSS, RASSF2, PKHD1, ACP3, PRODH2, L1CAM, IYD, NHERF4, CYFIP2, ALOX5, STRA6, DPEP1, SLC1A3, G6PC1, TRPV5, OLFML2B, GPD1L, MYBL1, CA10, GABRA2, SLC7A8, MSR1, ACADSB, GPHN, VEGFA, CALB1, TYROBP, CD53, DIO1, FKBP10, FLT1, HCK, EGFR, IGSF11, SIM1, CAVIN3, PTPN13, TSPAN7, ADH6, PIEZO2, IGFBP2, MMP9, HEPACAM2, CD48, KCNJ15, ERBB4, FYB1, RAB25, CASZ1, SLC22A7, ENTPD1, OXGR1, KL, EFHD1, SLC47A2, SLC39A14, CLNK, LILRB1, IGF2BP2, TLR3, LOX, HSPB8, DNAH11, FCGR2A, SUSD4, PRKAR2B, LAIR1, SCNN1B, IFI16, TACSTD2, SCD5, TMEM45A, SUCLG1, C1orf162, PCSK6, PTPN22, SLC16A7, CPNE6, ATP6V0A4, P2RX7, PTPRC, TMEM52B, GLDC, ALB, CTH, TYMS, RHCG, KIT, CSPG4, CYP2J2, CYBB, MET, APOC1, CDH16, SELENBP1, FOXI1, SH3PXD2B, TNFAIP6, DEFB1, TCF21, SLC34A1, HILPDA, ANK2, IRF6, CDCA2, KCNJ2, TREM2, SLC22A12, GPM6B, MS4A4A, CALU, TRPM6, SLC9A9, PIK3CG, NCK1, CLCNKB, PGF, ITGA4, CHDH, GATA3, SCNN1A, BRCA2, VTCN1, RASD1, ATP6V1B1, VSNL1, CHST11, COL1A1, RIMKLA, PLOD2, APBB1IP, VIM, CYP4A11, HSPA2, NNMT, SMIM5, MT1F, TMPRSS4, CDH13, ANXA4, ANGPTL4, GPR65, ANGPT2, PPARGC1A, MT1G, RAP1GAP, SCN2A, GABARAPL1, DACH1, HAO2, CES4A, CDH3, TOP2A, SLC44A4, C1QB, STAMBPL1, TMEM91, SEMA6D, NPNT, SLC5A2, EPB41L4B, FREM2, CASP1, ACOT11, PNCK, F11, BIRC3, AGMAT, HMGCS2, SEZ6L2, PACRG, FAM151A, CLDN8, SEL1L3, SLC15A2, KRT7, KCNJ10, RHBG, TFAP2B, EHF, NCKAP1L, MT1E, PLCG2, COL4A1, KCNE4, FAM3B, FOLR1, MAPK10, ABCA8, CCL18, LHX1, CXCR4, TAP1, PIPOX, ACOX2, CDK18, C1QC, CENPK, DAO, ABCC1, GAS2L3, SLC2A12, SHROOM3, KCNIP1, FREM1, KNG1, STAP1, ATP6V1C2, NDRG2, BMPR1B, PIK3C2G, COBLL1, LOXL2, PSMB8, ALDH6A1, TGFA, NPHS1, HSD11B2, SUSD2, STC2, RGN, PPP1R3B, SLC16A1, NFASC, PHKA2, GRB14, NTNG1, ITGA5, COXFA4L2, FGF9, CYRIA, HOGA1, PRLR, ENO2, SERPINE1, LAD1, PEPD, MT1H, NRP2, PTPRD, SLA, CCL20, CD84, OSMR, ASS1, TMEM252, FPR3, SCN7A, SLC13A3, SLC7A13, FABP6, LAPTM5, CLCN5, KLK7, TNFRSF9, ERBB2, PSMB9, SLC23A1, FYB2, TREH, SLC26A4, NPHS2, CCND1, DCXR, IDO1, CD300A, MT1X, ARNT2, LCP1, SUCNR1, PIGR, SLC4A11, TMEM72, PDHA1, CCL5, PLA2G7, LIPA, TM7SF2, CD163, PRSS8, MS4A6A, SLC2A1, CNTN1, SLAMF8, TFAP2A, LHFPL2, LY86, RNF150, C3, LPCAT1, ERO1A, MAL, HYAL1, CA9, NUSAP1, TPX2, SCNN1G, ABCB1, ARHGAP24, SLC12A3, SCIN, PLIN2, HADH, COLGALT1, ATP6V0D2, KLHL13, MYOF, WNK4, NR0B2, PCK1, NAPEPLD, EMX1, BTN3A2, IGSF6, ANO5, CDC50B, CEACAM1, ITGAX, CGAS, KCNMA1, XPNPEP2, NECAB1, TNFRSF10B, DTL, PSAT1, PROM1, QPRT, TGM2, SLC6A19, PHGDH, SLC15A4, NETO2, SLFN11, FN1, STK32A, SLC60A1, NPY5R, SEMA5B, WFDC2, CYP17A1, LGI4, C3AR1, USP2, GP2, PBX1, SULT1C2, AIF1L, PDK1, SH3GL2, IGFBP3, CHGB, HRG, ENAM, NELL1, SLIT2, TLR7, PAQR5, PLCD4, DNASE1, ABAT, EZH2, SORD, SERPINA5, THEMIS2, ACAA1, SOSTDC1, HPD, WT1, ALDOB, HAPLN1, PCDH17, TMEM174, FRAS1, HK2, PNMA2, LY96, ADH1C, HECW1, NPTX2, MCTP2, ALAD, CYP2B6, PDGFRA, CEL, PROZ, PTGER3, COL5A2, RALYL, FUT6, KLK6

Column: peerj-09-11272-s012.xlsx-string_PPI_funrich_interactions-node2
Genes (554): PCP4, PLIN2, CLEC2B, CLEC2D, DOCK2, PLAT, PGF, SCNN1G, CD37, CWH43, AFM, LYZ, HCK, WNK4, KCNJ2, ANLN, CHGB, CP, PTPRE, SLC44A4, FGF9, PCK1, DUSP9, HYAL1, IGSF6, CLMN, C3, ACP3, KCNMA1, EZH2, P2RX7, AP1M2, ITGAX, CHST11, GBP5, CYP2J2, SLC41A2, HPD, SLC26A4, PCDH17, MS4A4A, TMEM25, NPNT, LY86, SLC34A1, SLC2A1, OGDHL, ATP6V1B1, TRIM2, ACAA1, CDH13, SLC16A7, DIPK2A, RPS6KA6, SCD, PRSS8, EVI2A, PTPN22, GBP2, PLCXD3, THEMIS2, SUSD2, FERMT1, PRELID2, ANK2, ENPP1, CLDN16, SUCNR1, PRR15, HSPA2, TGFA, RNF152, NMI, PTPRC, UGT3A1, TPX2, IRF6, RDH10, PSAT1, STAMBPL1, PLG, ITGA4, PROZ, SH3PXD2B, HMGCS2, PIGR, IGFBP2, CASP1, PCK2, PLA2G7, NAPSA, CTH, PROC, SLC15A4, CLDN10, PTH1R, SCN7A, C1QB, PLEK, FYB2, NPY5R, PTPRO, PPP1R3C, SLC30A2, C7, KCNE4, LOX, LDHD, C1QC, CLNK, GATA3, PSMB8, AQP9, RGS1, DTL, HEPACAM2, PAPPA, DCLK1, NPHS2, DPP6, CD180, ENPP6, COL4A1, CD53, MAGI2, SOSTDC1, NFASC, ANGPTL4, SLC9A2, SLC47A2, HILPDA, BTN3A1, ERBB2, NPTX2, FLT1, DEPP1, VTCN1, CCND1, SHROOM3, CD36, FREM2, ELF5, SCN2A, GLDC, CYBB, LHX1, TRPM6, ABCA12, TACSTD2, PARVG, PPP1R1A, ANO5, ITGB2, PIPOX, FBLN5, PTPRD, ANXA4, PLXNB1, BDH1, KRT7, NELL1, ADAMDEC1, TMEM45B, CLCN5, SLC22A7, CALB1, RHCG, SIM1, OSMR, SLC6A3, ADH1B, CASR, KCNJ13, COL5A2, CTXN3, NEDD4L, DIO1, ATP6V1C2, ANGPT2, ST8SIA4, TNFRSF9, CD70, HS6ST1, DCDC2, PLLP, PAG1, CDCA2, WT1, TIMP1, DOCK10, PLXND1, CTSH, CDH16, SLC1A3, SLC16A1, SLA, PFKP, PNCK, HDHD3, SCNN1A, CYP4A11, CD2, ALDH4A1, NR0B2, ABAT, SLC9A3, SCIN, PDP2, FYB1, ASS1, SAMHD1, SLC39A14, FSTL4, EPHX2, LIPH, DOC2A, SLC12A3, VNN2, MMP9, FAM3B, EHD2, LAMA4, EGF, ZNF395, C5orf46, MSR1, DNER, FANCI, LIPA, SLC12A1, SLC7A9, FAM111B, ABCC3, ADM, GMPR, TREM2, DDIT4, PLA2R1, CRHBP, TPD52L1, PPP1R3B, CTSS, CA10, SORT1, ARNT2, DNAH11, IGF2BP2, SIM2, CYP2B6, MYOF, CGN, TNFRSF10B, DEFB1, CGAS, SLC22A12, ARHGAP24, TOP2A, IFI16, DDC, SERPINE1, HSD11B2, RAB25, BCAM, SORD, ICAM1, ABCA1, CHL1, C3AR1, ENPP3, TMEM174, KIT, ATAD2, BIRC3, GABRA2, HOXA7, CCL18, NPHS1, ALDH6A1, NCKAP1L, EGFR, CADM4, SLC2A12, MT1H, ACSM3, DCXR, VSIG4, MUC15, TYROBP, PROM1, ATP1A1, ABCC1, FERMT3, PYHIN1, COXFA4L2, PLCL1, PHKA2, KLHL6, SUCLG1, ARL4C, ERP27, TLR2, SEMA6D, PFKFB4, IL33R, ESRRG, SLC26A7, STAP1, TM7SF2, RALYL, SLC6A19, ANXA3, SERPINA5, PTPN13, HOXB9, CDCA7L, GPHN, ASPDH, CD163, ESM1, FOLR1, QPRT, SLC13A2, TYMS, KCNJ1, TSPAN8, SLC2A3, CD86, HK2, NOS1, CCL5, TLR7, XPNPEP2, GP2, SMIM24, COLGALT1, SLC5A2, CEL, HRG, KNG1, FGFR2, HSF4, PLOD2, PHGDH, KCTD1, INPP5J, GMFG, SLC13A3, GABARAPL1, TNFAIP6, CALU, TAP1, ALB, NKG7, SLC1A4, LILRB1, STC2, LAPTM5, PIK3C2G, KLHL3, HAPLN1, PSMB9, C1QA, RAPGEF3, ACADSB, GPM6B, TCF21, CLCNKB, FPR3, FOXI1, AQP2, GSTM3, G6PC1, GIT2, TNNT2, ARL4D, ERBB4, ATP6V0A4, AGMAT, MAPK10, MS4A6A, PBLD, FN1, ACOX2, KCNJ15, KL, PRDM16, NR3C2, CDH9, HPGD, MCTP2, FMO5, L1CAM, TMEM178A, TMEM207, LGALS1, LY96, TFAP2A, NRP2, PIK3CG, CSF1R, CCL20, MKI67, MYO1F, KCNJ10, SLC22A6, TMEM45A, CD300A, KLK1, TFAP2B, SLC4A1, HSPB8, SPX, PDGFRA, ALDOB, GPC3, PXDN, SCD5, PLXNC1, IGFBP3, PEPD, PAPPA2, ATP6V1G3, ANK3, LIX1, APBB1IP, IYD, CA9, FBP1, CLIC5, DDB2, CAVIN3, SLC4A11, EPCAM, TLR3, MIOX, ALDOC, TMEM72, ABCB1, SEMA5B, VSNL1, IDO1, CSPG4, NR1I3, FAM171A1, LCP1, SLC4A9, CDC50B, KIF2A, LMO3, PROM2, DNASE1, PRODH2, ABCG1, ATP12A, PRKAR2B, PLPP4, PFKFB2, FRAS1, TRPV5, EGLN3, RERGL, SAT2, CYP4F2, PTGER3, LPCAT1, CR2, ANXA9, ENO2, MARVELD2, SUGCT, MET, BHLHE41, ACSF2, CEACAM1, MPP7, SLC7A13, OXCT1, ENAM, ALOX5, VEGFA, TOX3, FCER1G, PRR15L, C1orf162, PLPPR1, GLIPR1, CAV1, ENTPD1, EVI2B, RASD1, TREH, GPD1L, COL1A1, USP2, CD84, PPARGC1A, PVALB, SLAMF8, PACRG, CD96, CENPK, MT1F, MYH10, FAM151A, ATP6V0D2, NTN4, HOGA1, SFRP1, PYGL, PDK1, DCN, SULT1C2, PDHA1, SLC22A13, SLC22A8, PTHLH, ITGA5, TRPA1, SH3GL2, SCNN1B, GPR65, KCNK3, QRFPR, TGM2, LCP2, MT1X, UMOD, SLC15A2, OXGR1, MCOLN3, NTNG1, SCARB1, LAIR1, MT1E, NCK1, GRB14, VCAN, CXCR4, PLCD4, CHDH, GRHL2, CDH3, ANGPTL1, CNTN3, POFUT4, BRCA2, EMX1, MECOM, TMEM52B, ST6GALNAC2, SLC23A1, EPB41L5, DAO, FCGR2A

Column: peerj-09-11272-s013.xlsx-Figure_4B-node1
Caption: PPI network of the top 35 DEGs  Click here for additional data file
Genes (33): CCND1, CD86, ICAM1, LAPTM5, TLR7, HCK, ALB, KIT, CD53, EGF, EGFR, CAV1, FN1, CXCR4, TYROBP, ITGAX, C3AR1, LOX, PLEK, CSF1R, PTPRC, CYBB, KNG1, TLR2, CTSS, ITGB2, SERPINE1, C3, ERBB2, FCGR2A, CCL5, MMP9, VEGFA

Column: peerj-09-11272-s013.xlsx-Figure_4B-node2
Caption: PPI network of the top 35 DEGs  Click here for additional data file
Genes (34): CSF1R, CYBB, LCP2, EGF, CTSS, TIMP1, LAPTM5, FN1, ITGAX, HCK, PTPRC, CXCR4, SERPINE1, CD86, C3AR1, ERBB2, MMP9, TYROBP, TLR2, PLEK, ICAM1, ALB, KIT, ITGB2, CD53, FCGR2A, CCND1, EGFR, LOX, TLR7, CAV1, KNG1, C3, CCL5
